Paper: PMC9820599
Source: Rummagene, which extracts columns of genes from supplementary tables. Genes are given as human symbols even where the study used another organism, and not in the table's order.

Column: ijms-24-00617.nxml--Gene_Name; ijms-24-00617.nxml--miTGs
Caption: expression in the LNCaP cell line (High: >1.000 Parts per billion) as reported in **Table 7**  Expression status of miR-423-5p target proteins from mass spectrometry analysis, protein expression level in LNCaP cell line from Atlas, and miTGs expression pattern of prostate adenocarcinoma (PRAD) dataset obtained using GEPIA2MAP1BCBX5/HP1ANIT1STK39IMPDH1ADGRG6SRM
Genes (6): ADGRG6 IMPDH1 MAP1B NIT1 SRM STK39
